Paper: PMC6352710 (part 5 of 14)
Source: Rummagene, which extracts columns of genes from supplementary tables. Genes are given as human symbols even where the study used another organism, and not in the table's order.

Column: mmc8.xlsx-Data_S7_Curated_geneset_list-Unnamed_21
Genes (590): CCND1, VAMP4, IRAK4, ISG15, LYN, PIK3R2, TGFB1, CYP19A1, NOG, CHP2, RPS6KA2, AMDHD1, KCNJ15, MUC17, ATP2A2, C1D, SGO1, LCK, THRA, SLC6A11, CYP1A2, CPSF3, H1-5, HELZ2, MYL4, CDC25C, GPX6, TP53BP1, SAR1B, NOS2, VAV2, CDK6, ITGA2B, GALNT17, SLC3A2, MBOAT2, SLBP, BMAL2, PTPRC, H2BC1, RPS5, GAB1, TLR2, CLDN4, VASP, RXFP2, ADH1A, GTF2A1, CCNE1, CEP164, SSRP1, DYNC1H1, GNPNAT1, APEX1, NDUFA2, P4HB, INPP5D, PLXNB3, HDAC3, AP2M1, CSTF1, NR4A1, IFNA8, H2BC3, ECHS1, KCNJ9, RHOBTB2, PPP2CB, STX1A, CYP2C9, TNRC6B, RAC3, C1GALT1, POLR2G, UBE2J2, GNAS, POLR2H, MYL7, MCM10, MMP1, GAD1, PTGS2, AKT3, MT-CO2, SEC24C, GCLC, STAT1, HLA-DRB1, IL1A, PKP1, CDC14B, GRIK5, DOCK2, COL1A2, CERS4, CHRNB4, BID, POLR3E, CTLA4, MGST3, TFRC, EXOC8, MEN1, MAT1A, PSMA2, PMM1, ADCY1, AP2A1, SLC6A12, POLR2K, SEC31A, DEFB121, MAP2K6, IDS, AMY1C, KRAS, PFKFB1, MMP17, FLT1, FGG, MAPK3, EIF4E, DEFB113, NGFR, SPTB, AKT1, PSMB8, GNPAT, BIRC5, LEP, VAV1, RNF135, PRKCG, POLD3, LNPEP, COPA, RASGRP3, ACOX1, GFRA1, ETFB, SRC, ADRB1, CAD, CCR8, NGF, PGM1, SLC39A1, BRCA2, UPP1, ADCY8, KLKB1, VAMP8, POLA1, HMGCL, MTOR, GNG2, F7, ABCA1, PAK1, LIPE, PSMA5, HSD17B3, FGF10, NCOR2, TICAM2, DLL1, SPI1, ENPP1, DGKK, ERBB2, GIP, GNA11, SLC6A20, NUP188, NKX2-5, C2, AWAT2, POLE2, HGF, RPS6KA1, CCNB1, FANCB, ARIH2, CTSB, JMJD1C, CDC23, SNAPC2, CDK1, RPA2, ADH1B, NUP54, PGAM1, IKBKB, LATS1, TGFB3, GTF2B, CHRM5, BLOC1S1, ESR1, TLR6, GNG8, CREB1, TARS2, ALG12, FASN, GPC3, MDM2, ADCY4, CREB3L3, G6PC1, G6PC2, FZD8, WASL, EHHADH, NFKB1, MGST1, UBE2D3, PIK3CG, TAB3, UBE2E1, IARS2, ME1, RAD9A, PELI3, RPS6KB1, RXRB, AK2, KIF18A, MCM5, RFC2, FGFR1, NCK1, PSMA1, NDST4, SOS1, B4GALT2, NRAS, PSME3, CXCL3, PEDS1-UBE2V1, ACAN, MAGI2, FGF17, HNF1A, ARSL, B4GALT4, IL12RB2, NECTIN3, EIF4G1, PIK3R1, PLA2G4B, TUBGCP3, ORC2, PIP5K1A, PSMB9, NECAP1, PSMB6, PRICKLE1, IRF2, RFC3, GNGT2, PSMB4, HAPLN2, PSMB2, BAK1, FCGR3B, CD22, PRKAR2A, WAS, SLC26A2, EDN1, PLA2G10, EIF3E, DVL1, DPYSL2, GNGT1, GNB4, GABRR1, PPARD, ARHGAP4, PRKAR1A, MAP3K5, PTPRN, WNT1, BRAF, IRAK1, INPPL1, MYLK, GCNT1, NCF2, HAL, CHST9, TGFBR2, PRIM2, SLC5A11, BANF1, PLA2G6, IFIT3, SUPT5H, IL6, LMNA, ALG1, ETS1, HBEGF, HSPA1B, MIS18BP1, TAF1A, PRKAR1B, ORC1, HABP4, HLA-G, KAT2B, GNG10, DCP2, TCERG1, PSMB5, PLA2G2A, AVP, RPS6KA3, SH2B1, ARHGEF16, AKR1B1, SLC39A7, GNA12, ACTG2, GNG11, ATP6V0C, XPO5, ADCY2, BMAL1, SMAD3, TPM1, PNP, CLDN20, MAPK14, SF3B2, MAP2K2, AP2S1, GPAT2, THBS4, ZNF274, PFKL, POLR2D, PIK3C2G, HLA-C, E2F4, FBXW4, TNNT2, ABCC3, ACER3, PIK3CB, DPM1, HLA-A, PSMB3, SDC1, LFNG, IFNA17, LARS1, ACLY, COL7A1, MAP2K3, GNG4, CEBPB, MAPK12, MDH1, FZD10, THPO, ASB17, COL4A3, NDC80, IRF3, POLR3C, LCMT2, GABRB3, SEC62, NOP56, GPC4, P2RY12, PLA2G12B, CLDN3, AR, IFNA14, ACSL6, PSMB7, FBXW7, IGFBP3, OPRM1, CCL7, SLC2A6, JMJD7-PLA2G4B, RBBP8, ROCK1, HSP90AA1, BAD, GXYLT1, ABCB5, GNAQ, GNG13, DTX1, PSMA6, VCAN, RICTOR, NTN4, FANCC, GRIN1, GTF3C5, AGPAT4, ATP6V1F, CLDN19, SP1, OR5I1, NUP88, CETP, RBL1, CDC16, PNLIPRP2, ATP6V1E2, PRKCH, CACNG7, TAS2R9, PRKAR2B, CHST3, CSF2RA, PKLR, SRSF1, MCM3, COX4I1, MMAB, ERBB4, JAK1, HK1, HRH1, E2F3, UGT2A3, TRADD, CD80, RAP1A, AAAS, IL12A, CHMP6, SMC1A, GNB1, IL13, ARHGEF10, CD8B, GZMB, IRS1, OR56A1, FOS, GJB5, AKT2, H2AC14, H2BC26, GAD2, CNOT9, PGR, MAP3K14, CYP1A1, MAN1A2, RHEB, MCM4, NFKBIA, LEF1, CR2, WNT10B, NCBP1, EXOSC4, CREBBP, PTK2, H2AZ1, POLD2, PPP2CA, HNRNPUL1, NOTCH4, ARPC4, MLYCD, BCR, MT-ATP6, AIMP2, GNG5, RIPK1, PDE9A, KIDINS220, ATM, GTF2H2, PARD6G, POLR2L, GRB2, POLR2E, PTEN, COL8A2, FCGR2A, CAMK2D, GLDC, CHRNA1, TUBA4A, L1CAM, MAPK11, GNAT1, CYB5R1, RPS6, ATP1B2, SLCO1A2, UNC5B, LHB, ARRB1, ITPR2, TUBB6, AXIN1, TAF10, PDE10A, SDC3, PLD6, PDHA1, MAPK9, ADCYAP1, NFATC1, PCNA, MAP3K7, CD247, CSNK1E, IL1B, FOXA2, BLNK, LDHAL6B, YWHAB, P2RX7, UPRT, IAPP, ARPC3, ITGAV, APP, DUSP4, ITGA4, MT-CO3, EXOSC1, CD28, SHC4, ELOVL2, OR4K2, AP1S3, MAFA, MLH3, CD14, BHMT, CD40LG, PIK3CD, RPL14, NR1D1, F2RL3, ATP1B1, VHL, FGF8, TIMM10B, ST3GAL2, RAP1B, ADAM17, FBXO6, CHRNB2, SQLE, IMPDH1, NUP107, FBP1, PROC, GLRA3, PSMB1, NCAN, RASSF1, BCL2L1, POLR2F, SERPING1, PSMB10, CXCL8, MAPK1, GLA, PRPS1L1, PRKACA, KCNC3, UBE2D2, PARN, CYP3A4, PDPK1, SHMT1, RAC1, MLST8, ROBO1, CLTA, PIGV, ATG7, CNOT10

Column: mmc8.xlsx-Data_S7_Curated_geneset_list-Unnamed_22
Genes (581): AQP1, GRIN2A, CEBPD, BAX, ADCY9, CTSG, PDHB, SLC44A5, DTX4, IL6, ST3GAL3, KL, ASB11, POLD1, C8A, MCM3, CAPNS2, FN1, DPM2, GNGT1, MAML3, FGFR3, KARS1, SLC2A12, GABRG2, ZNF273, PRKAR1B, TUBA1C, EHD1, MT-CO1, PSMB10, COL9A1, MDH2, GSTM4, IFNA17, SAR1B, SHC1, RORA, HADHA, MCM5, MRC1, ARHGDIB, MYC, ONECUT3, DCP1B, RB1, HSD17B12, ITGB1, GTF2A2, MAPK13, CD72, ARRB1, PROS1, DDIT3, FANCF, HLA-DPA1, PLA2G4A, PSMB8, SDC2, CACNG8, SLC29A3, PRKCQ, IMPDH2, ITGA11, SLC39A5, PDE1B, SKA2, FOXO1, ACIN1, CXCR4, CTSD, UBE2D3, GRB7, ABR, ICAM1, ARSF, H1-1, GNG13, IL5, POLR3D, TBXA2R, CUX1, TUBB4B, DLD, IL2, ALDH9A1, NDNF, AMY2A, SSBP1, NME2, CAMK2G, MAP2K2, AP1S2, POLR2G, PLA2G10, MAP3K14, SEH1L, MCM4, YWHAH, AIFM1, MT-ATP8, STAT5B, UROC1, TAS1R3, PSMB7, GSK3A, U2AF2, PTH2R, HSPA1L, SRSF2, POLD4, F2RL3, PIP5K1B, ICOS, TNFRSF17, CANT1, POLR2E, FMO1, IL1RN, LRP2, DCTN2, SLC14A1, CTRB2, PTGDR2, SLC35B2, POLR2A, CPSF2, OR2AK2, CLTC, TGFB3, IFNA10, HLA-DMA, OR10P1, PANK1, POLE, C3, FRAT1, PRKAR2B, LRR1, PPP2R1A, ETS2, GNA11, IRF9, POLR2I, UGP2, TIAM1, HSP90AA1, ADH1B, PPA1, CDC23, EPN1, GNAT2, RPS6KA5, NRG2, CYP1B1, CTSK, GNG5, PIK3CD, ATP1B3, CGA, DGKK, ATP6V1C1, PGAM1, SMO, DEFB114, MAPK10, MAPRE1, NUP62, AKT2, PRIM1, TAF1C, NMNAT2, PRPS1, FYN, EXOSC9, LPA, RAET1E, PRKCD, RLN3, F11, CSF2RB, PRKACB, PIK3CG, CLDN3, FGFR1OP2, CD86, ARFGEF2, DCN, ARHGEF4, VCAM1, KIFAP3, PSMB4, JUP, AP2A2, RICTOR, TRIO, ST3GAL4, ETFDH, IL7, DIS3, MYL6, RANBP2, PSMB3, PSMB9, MUC15, CASP3, ARPC1A, RASA1, MCM6, CLTA, NTRK1, EGFR, TPR, AKT3, CPSF7, LCK, ROBO1, NCAN, SOS1, MFNG, PDIA3, PRKAG3, PAPOLA, HAO1, CXCL8, MTMR2, RAF1, NUP205, PDYN, CYP17A1, MAPK1, MASP1, TYMS, TNFAIP3, RAC1, H2BC5, BCAR1, GJB7, AGPAT5, GTF3C4, LCMT1, ATP2A2, NFAT5, CCNH, GNGT2, MAPK9, OR5I1, RPS6KB1, RAD23A, HDAC1, ATP6V0E1, POLR2H, NT5C2, BID, PLA2G2F, CNOT8, SUOX, HS6ST3, FPGT, SMC1A, LEF1, IRF3, GTF2H3, EGF, ETF1, PABPC1, UBE2K, MLH1, ATP5PO, PSMB5, GNB2, ITGA4, KRAS, MEF2C, ERO1A, ARHGEF9, RPS6KA3, NR3C2, FOS, CDC16, RPSA, COL4A4, SPCS3, CFTR, GIPR, IVD, XPA, MAP3K1, PSENEN, CYP1A2, LHB, EP300, PIK3C2G, PCCA, CYP26C1, GNG7, CHRNA2, NDST2, NCAM1, SGPP1, IRAK1, GNA15, ADCYAP1R1, DUSP6, RPS6, TP53AIP1, VAMP2, DYNC1I2, POLL, HSD17B4, PSMA3, MARS2, KCNJ10, CLTCL1, SUN2, SLC6A6, PTPRF, GFRA2, ITGA2B, MTMR14, COL2A1, MUC5B, CD28, EIF5, GNG11, CHPT1, PRKAR2A, TFDP1, DNAJB9, POLR2F, AKT1, PSMA7, SOCS1, ADM, CDC40, RPS6KA2, FGF9, ABCC6, E2F5, SHC4, VEGFA, GPAM, B4GALT3, IFNA21, NEU4, PLXNB1, CSK, GABRR2, RFC4, JAK3, NELFCD, RAD1, XRCC4, DMD, PIK3R3, HDAC7, GUCY1A2, REC8, SKA1, DEFB123, RFC3, POLR2B, SMC1B, UBTF, ARPC5, UGT1A4, IRAK2, PAK1, GNG12, ARNT2, CCNB1, GSTA5, CCNE2, PARD6B, KCNJ16, MOB1B, MAP4K3, PLEC, POLR2L, HSPA2, SEC24B, HTR3B, CHRNB3, CALM1, NELFA, TAB3, SEL1L, MDM2, ADCY2, AXIN2, PSMC1, PLA2G4C, MAPK7, ALG8, CERK, KDR, ROBO2, TAT, CYP2C18, ACVR2B, VCL, CASP2, AGPS, TRAF6, HLA-F, CAD, PSMB2, PSMB6, SPTBN1, VAMP8, PPP2CA, HJURP, FBXO4, ATM, PPP2CB, GALNT18, TRIB3, GTF2H2, UBA52, MAPK11, KCNC4, SLC38A4, EIF4EBP1, CSNK1D, NRAS, ADH1A, ST6GALNAC4, JAK1, RAN, ABCC9, SRC, IL12A, CLOCK, HRH2, NUP133, EXT1, FECH, P2RY1, GNG8, HSP90AB1, P2RX3, HMGB1, UBE2A, HLA-DRB3, ITGB3, PPP3CB, CD19, ACYP1, CHST12, STAT2, WNT10B, VPS37B, H2AC6, GLB1, NUDT21, PKM, GK, PLA2G2E, CDC20, SYNJ2, SNAPC3, ARSB, MAPK3, ARPC1B, SLC25A10, MGAT4A, TUBGCP3, IL18R1, PXN, CRP, SMPD1, TGIF2, PTGS2, ITGA5, FANCD2, CHST3, XPO1, HRAS, DGCR8, TPM1, HLA-DQA1, CSTF2, CYP1A1, IFNA1, RAD17, PAX4, DOCK1, DNA2, TIMM13, MAP2K1, PIK3R1, ORC4, ATP6V0A4, AKR1D1, STAT1, MT-CYB, ATP2A3, PNLIPRP1, NYX, B4GALT6, DCTN1, CD4, COPB1, ITPR3, CREBBP, PLA2G4B, RUNX2, SUPT4H1, CCNE1, CNDP2, PSMA6, ASNS, CTNNA1, BTK, UGGT2, HSPA5, KIF2B, SEC24D, IL1R2, PIGB, GTF2E1, SLC41A2, CARS1, TM7SF2, IKBKB, RXRG, MED11, PLA2G2D, MCF2, CD80, PLCB1, TUBA3C, ORC2, PTK2, SNX5, GOT2, FLT1, PSMA2, COL8A1, MAP2K3, EXOSC5, MEFV, DHFR, CYP3A5, SLC36A1, FGFR1, ADRA1D, SEC11C, CHRND, TCP1, CLDN7, ATP6V0D1, NFKB1, ALDH1A3, IKBKG, SLC6A12, KNG1, SLC22A12, MGAT3, TOLLIP, NDUFA3, DSE, MYL7, BLOC1S6, EXOSC3, BCAN, NSF, ALDH7A1, LSM11, UGT2B7, ALDH3A2, PMM2, ZAP70, RPS15A, BRAF, NR1D1, CTBP2, MAPK12, MAN1C1, IFNA16, GCLM

Column: mmc8.xlsx-Data_S7_Curated_geneset_list-Unnamed_23
Genes (558): UGT1A1, NFKBIA, POLD1, CPD, C4A, CDC27, DTX2, PRKACB, SGPP2, IFNA21, CACNA1D, PSMA4, GART, PCNA, NR4A2, SNAPC4, NOD1, DDX6, CCR3, PRKAR1B, DUSP16, SIGLEC1, TBK1, FGF1, OGDHL, MGST2, GNG10, CHST3, GRIN2B, GTF2H4, HSPA1B, AGXT, SLC18A1, RASGRF1, POT1, PDK1, SDC2, RPS6KA3, CYP2C19, SLC26A1, PSMB10, NUP107, RPS6KA1, IFNA6, CAMK1, ITGA7, PIK3R1, SPIRE1, H2AC4, ATP6V1F, IFNA2, GLP1R, ALDOC, COL8A2, MRE11, EIF5A2, RXFP2, SOS1, IRS2, CTSH, H4C9, POLR3A, CER1, MAP3K1, SLC35A1, IKBKB, PVR, PRL, ABCG2, ITGA1, HS6ST2, CSTF3, IL10, BUB3, ARHGEF3, CDC16, ALG5, H2BC3, STAM, IRF8, PXN, GDNF, PRKCD, KDM1A, IL2, SUPT5H, RAD9A, PSMB7, XRCC6, ALDH9A1, ATF2, MAP4K1, SLC16A10, HLA-DRB5, CYP2D6, PLA2G4C, GNAZ, FGF20, XRCC5, TLR6, GPC1, SRSF3, HEPH, GNB4, ATP2B2, MAPK1, PTK2, CXCL14, ARPC3, PDX1, BNIP2, ALG12, IL7R, FH, PRKAR2A, YIPF6, MLST8, SEC61A1, AP4B1, ROBO3, EIF4A1, FOXO4, PLA2G7, GRB14, CPSF3, TGIF1, SRSF1, RFC4, CYP11B2, AGPAT3, TFDP1, AGRN, LMNA, KPNA1, MYLK, PABPN1, UBE2D4, TJP2, APP, VIP, B4GALT4, HTR1A, POLR2J, PIGX, RBM17, UBE2E3, PC, OR10AD1, PTEN, NUP37, UGP2, CCT6A, IRF7, OR4N5, TRAF6, ADCY2, PLA2G2F, ROCK1, CD40, KLB, MAPK12, NCOA1, CXCR3, ATP12A, TUBB, DPYSL4, SMAD6, IRAK1, NUP42, CENPA, FLT4, UBE2D1, NME4, PPP2CA, DERA, OGN, AP3M1, AP1S2, TUBB2A, RAD23B, GNB3, RPS27A, SLC13A5, RAG2, FBXO27, TPM2, RPS6KB1, CCT7, POLR2A, PSMB3, TAS2R1, ULBP3, DEFB104A, HLA-G, AK1, NEU3, NT5E, HSD17B4, PSMB1, MAPK8, CBS, ROCK2, PRKCA, PRIM2, ARPC1A, SHC1, CTH, HLA-F, PLTP, TIMM10, ACSM3, DEFB124, FN1, SLC6A12, ZNF460, RPS2, PSMA3, HDAC1, ARHGEF12, HMOX1, PRKACG, GPD1L, C9, POLR2F, HACD2, DCTN5, PIK3R2, TRMT11, FGFR3, PLA2G2A, XPO5, HDAC8, UCK1, CASP3, NCOR1, PPP3CB, IDS, TRIM25, RXRA, CSPG4, PAK2, UAP1L1, PSMB5, JUN, HLA-DQA2, GRB2, SLC2A1, PSME4, ADRB1, HEXB, CCL2, CYSLTR1, PSMC2, RAC1, DEGS1, PRNP, MAPK13, RPS7, ABCC1, IKBKG, HSD11B2, B4GALT2, LPL, MCM5, STAT3, STAT5A, PLA2G4A, GTF2E2, CCNH, EXOSC1, NRAS, GNGT2, HK2, FGF10, SEC13, C1GALT1C1, ALG10B, GNG13, ACP5, HMGB1, CALD1, ASAH1, PIK3R6, PIP4K2B, PYGB, SEMA3G, POLE2, CLOCK, ORC5, ATP1B4, WARS2, B3GNT4, MAT2B, UGT2B4, KCND1, HDAC2, PSMB6, SLC35C1, MCM6, PDE1A, EMD, MEF2D, CALM2, TGFBR1, CLEC3B, MYO6, TAAR1, DLD, POLR2G, CLDN19, CD3D, BCKDHB, THEM4, IFNA17, FAU, TUBB3, YWHAH, BRAF, RRM2, GNA11, MAN1C1, PTH1R, LAP3, IFNA13, AK5, SEC11A, CDK1, PPP2R1B, RAC2, MYC, ARRB2, AKT3, B3GAT3, CCL25, CLTC, ADORA2A, JAK1, NME3, PSMB4, ITGA3, MT-ND1, CA13, NFKBIB, KLC4, H4C15, VHL, MTMR4, FURIN, MOV10, COL9A2, ADH1C, CSTF1, RAE1, GGCT, ETF1, FMO2, ORC6, MCM7, PTPRC, CTNNB1, P2RX7, EXT2, LRP2, GABRG3, PDPK1, ATF6, PNLIP, DEFB115, B4GALT7, NCF2, EIF2S1, GALNT12, LIN52, PSMB9, ADRA1B, CHRNA3, PPP3CA, MAPRE1, MT-CO1, CYP1B1, USP1, MT-CO2, CDC14A, CCNE1, KCNJ11, CYP3A7, TNFSF11, RPS6KB2, ORC4, SLC9A8, POLR2B, FLNB, UBA52, SARS2, PPP2R1A, KIF2C, SLC18A2, MUC19, PLA2G10, RPA4, POMC, PDE6B, ITPR2, ATP6V1E2, PGAM2, GNG2, AKT2, NCOR2, SMS, CTSS, YARS1, DAGLA, TYK2, FGFR2, HEXA, MAP2K1, PRKCE, COL4A5, MPL, DCTN1, SLC35A3, GNAI1, SPCS2, SLC6A15, RBL2, PLA2G5, ARHGEF7, GNA13, RLN3, CCT3, SMAD1, ITGB1, COL3A1, CALM1, POLR2H, MDM2, HRH3, TAF1B, TGFB3, HSD3B7, TST, MAPK11, PLA2G2C, PSMB8, SMPD2, EXOSC4, TRADD, CYP4A11, PGM1, NEUROD1, PLCB2, BRPF3, AP1M1, ATIC, NR4A1, CLDN12, TNFRSF1A, GNG7, ATP6V0A4, ATP2C1, PAK1, SERPINC1, CCNB1, MBOAT1, DYNC1H1, ISYNA1, ALDH3A2, KRAS, GUCY1A1, UBE3A, TGFA, NUP43, ALDH7A1, TPR, CALM3, NINL, CHRNB4, FZD9, ALCAM, UGT2B11, CYP2A6, NELFE, RFC5, SH3GL2, RPA1, ESRRA, GM2A, ATP6V1E1, IL1A, POLD2, GK2, AKT1, XPC, JAK2, FOXO3, AP1B1, GTF3C3, YKT6, ADRA1D, H3-4, GTF2B, FGF19, NOS1, LSM1, AXIN1, NCSTN, COX8C, AP2M1, RALA, H2AC8, GNGT1, MYH15, MAPK10, POLR2I, PPP2CB, RPL10A, BLOC1S1, CLDN7, DAXX, ATP1A4, RFC2, ASB5, AHCYL1, CDC25A, CHRNE, WASF1, MAPK3, GAB1, CSH1, FANCG, GNG8, DCTN2, E2F1, EIF4A3, NDUFA1, PARP1, RAB23, POLR1C, GAMT, SCIN, CXCR1, LMNB2, TNRC6C, GNB1, CD86, SPTBN2, RASGRP3, SIAH1, PIK3CA, SNAPC1, PIGQ, PSMA7, PROKR2, PSMC1, PIK3CG, EGFR, NFKB1, DUSP7

Column: mmc8.xlsx-Data_S7_Curated_geneset_list-Unnamed_24
Genes (547): GALNT18, CREB1, PLCG1, PGK1, PSMB2, ATP6V0D1, TNRC6C, PABPC1, GABRR1, MAP2K3, APOA5, SLC39A3, PLA2G4A, CHRNA4, TGFBR1, PGR, PSMC1, F5, MAML1, AP1M1, GMPPB, CENPN, ADORA2A, LSM3, EXO1, AKT2, GMNN, TRAT1, HDAC1, CYP7A1, PLG, JAK3, MCM6, CTNND1, SLC28A3, RASA1, ST3GAL2, ARPC1B, MAP2K1, SCIN, COL9A1, LDHAL6B, AZU1, SLC18A3, NCOR1, KAT2B, CACNA1E, CALM2, IRAK2, WNT4, CCR4, ATP2B3, RPA1, HK3, TNFRSF17, CCNB1, PRKAG3, TAB2, PSMA5, AKT3, PRKG1, GSTO1, C7, TACR1, CALM3, RASGRF2, CD3E, ZFYVE16, STAT5A, NME1, ALKBH3, AKT1, PLA2G6, MGST3, ITGA4, COL4A1, PTPN6, COL9A3, MAP3K7, MT-CO1, PRLR, MTAP, TP53, MNAT1, LMNB1, AGPAT4, RFC3, CBL, ROCK1, MDH1, GNGT2, C4BPA, MSH6, NELFB, VBP1, ADRA1B, CHRND, OMD, PSMB5, PRKDC, EXOSC5, HLA-DRB1, MAP3K1, FGFR4, NAGK, NCF2, CSNK1A1, MGST1, PIGA, SLC9A3, IL1A, ADRA2A, GPC2, IFNA21, SMURF2, IL12A, CYP4B1, ALDH3A2, MAP2K7, NT5C1A, NUP85, DHX9, CENPA, RAG1, PAK6, SRC, RXRA, DHFR, PIP5K1B, CA9, KCNG2, CD14, PPP2R1A, NEB, HEXB, CRAT, UBE2E1, RCOR1, DCP1A, POLE, PSMC2, ST3GAL3, SDC1, IL4, NCF4, RAC2, BAIAP2, ST6GAL1, PLPP1, UCKL1, PLCB3, BTRC, A2M, ELK1, BRF1, POLR2B, CTSK, TARS3, MUS81, ZFYVE9, BMPR2, TBP, FNTA, INCENP, ATM, SOCS2, PFN1, INSR, NME1-NME2, RPS6, RAD17, CYP3A7, KIF3B, INPP5J, ALDH7A1, DEFB116, MAPK8, ARHGEF18, MME, POLR2J, HLA-E, CCR1, TAF1A, PIGM, CADM1, PRKCE, PLA2G2F, PSMB8, SLC7A10, PIK3CG, CHRNG, RB1, ETV5, PALB2, CYSLTR1, TGS1, ADCY4, CYP2E1, AP2M1, VAV1, GRB7, NLRX1, CSTF2, PPP2R2A, DGAT1, IAPP, MAVS, CHST12, CDK1, RPS3, MAPK1, EIF4A2, DARS2, RALB, CHP2, GSS, MAPK13, ALG9, PRSS3, MOCOS, ITPR3, PIK3CB, NFKBIA, PARP1, TCF7, CYP46A1, LAMA1, PSMA4, CCR9, HNRNPUL1, ITGA2B, PSMB9, ENPP7, GNG12, HSPA8, AVP, DEFB125, ADH4, GAD2, HMOX2, TIMM9, CENPC, EDNRB, TUBB2B, PF4, SLC2A2, TET1, NRAS, FAS, PIK3R2, H3C14, RAC3, PRKAR1B, ARHGAP5, CALM1, SLC18A2, ERBB2, MED31, GNG13, ICAM1, HMGB1, CRKL, IFNA6, PXN, EXOSC7, PHLPP1, ANAPC10, HRAS, PATL1, PSMC3, CTBP1, MAPK3, DDIT3, GRK2, NEU1, UGDH, CDC27, RIPK2, RFC5, PRKCQ, PSPH, PIK3R1, AP3B1, PYGM, UGT2A3, FGFR1, SNX5, POLR1C, NUP54, RRAS, CLDN10, PDPK1, ATP6V1G1, ATP6V0B, RPS27A, ALDH3B1, NFKBIB, BAX, NUP43, TNFRSF25, HIF1A, AK5, IFNA14, SLC15A4, H2AC7, NADK, PDK2, NUP210, MSH4, PTGS2, PPP3CA, RPS6KA5, MAP3K5, GTF2E1, MAP2K6, FCGR3A, PPP2CB, CTH, TAF7, NDST3, POLR3G, H2AC14, AANAT, APH1B, POLD2, PEDS1-UBE2V1, LPCAT1, CHST1, STT3B, GNAS, AGMAT, RDH11, NMS, ABCC4, KCNB1, PSMA6, PRPF38B, PCK1, SNAPC2, EXOSC9, QTGAL, TNFRSF1A, GALNT2, TPM3, HTR1B, NKX2-2, SRP72, NCAM1, SRSF4, RPL26L1, ARHGEF10, H3-3A, ORC5, MRI1, NT5M, SPP1, IL23A, CYP2C8, FAU, GNG3, AP2B1, SLC7A1, SIRPA, BRIP1, PSMB7, OR2L3, NECTIN1, FGF2, CCND1, GNG10, HSD11B1, NNT, TCF4, LPIN1, GPAT4, PIK3CA, SMARCD3, FGFR2, GNAI2, SLC35A2, NUP37, VPS37A, PDE1B, PNP, AXIN2, ASMT, EIF1AX, ABCB1, MT-ATP6, GLUL, ACTN4, RPSA, KCNJ12, CSPG4, MT-CO2, KPNB1, HEXA, TCEA1, DEFB127, GXYLT1, MDM2, AHCYL2, DNAJC6, RELA, GNA14, SLC22A7, POLR2K, GRIP2, ALAS1, G6PD, MMP9, ITGA5, ACOX2, ACAD8, IDI2, CEP164, KMT5B, SUMF1, FURIN, NME8, ATF1, PRKX, OR10A7, ORC3, HDAC2, SCG3, UGT1A1, PRKCD, TNNI1, MT-ND2, TP53I3, BRAF, RPA4, CTNNA1, CCT4, C9, POLR2A, UBE2N, SOS1, PLCB2, HEY1, CASP6, MYL12A, PRKAR2B, INS, TGFB3, RAPGEF1, PPP2R1B, LCK, NUP35, CCNH, ASB17, RPS8, SEC23A, SMAD4, MCM5, IFNA7, HSPA2, ATP6V0A2, POLR2C, IL12B, NGF, POLR2G, PLA2G2D, NUP155, MED8, PSME4, B3GAT2, GNGT1, ASB6, ATP1B1, GNB1, FGF1, CHRM1, LIPI, TPO, IKBKB, TARBP2, PSMB10, CHRNA1, ACTR2, SIAH2, DRAP1, SOCS1, UGT2B17, E2F2, MLST8, GRB2, DGKE, RFC2, FGF22, SNAP23, ITGB1, RAPGEF4, SRSF2, B3GNT7, CDC42, PRKCG, PYGB, GNG2, SLC7A8, MAP2K2, CDC20, HMGB2, SLC25A10, AIMP1, IFNA4, DYNC1I2, SULT1A4, VPS25, GJC2, AKR1B1, GUCY1B1, TNFRSF1B, CCND3, CYP11B1, HLA-DQB1, CACNB2, LSM10, UBOX5, POLR2H, GSTM3, LGMN, ADRA1A, POLR2I, NPAS2, CTDP1, TINF2, CXCR2, CD79A, SLC25A23, IFNG, MAPK11, RANBP2, MCM7, PSMB4, MTTP, SDC4, GTF2F1, SLC16A1, PSMB6, COL5A1, H2AC18, GFRA1, PSMB1, GLRA1, KCND2

Column: mmc8.xlsx-Data_S7_Curated_geneset_list-Unnamed_25
Genes (519): IL1A, SLC7A2, PSMB10, CYP2B6, CBS, AKT2, PIK3R1, BRCA1, DAO, SRP68, UGT1A3, CACNA1B, DDX11, APC, GRB2, PRKACG, CDK1, SOS1, TFDP1, WNT9B, GRB10, SEMA3F, CRK, CREB1, TAB2, C1QB, RPS6KB2, ZNF143, CYP7A1, MEF2A, KPNA2, BCO1, FGFR3, LYN, PIGS, GALNT3, SUCLG2, RAN, ATP6V1G2, CLDN14, SRSF3, PPARGC1A, IL11RA, PSMC3, MT-CO3, RXRB, PCK2, AGXT, PSMA6, IFNA16, INPP5K, KIF4A, SMAD3, HLA-DPB1, PSEN1, MUC16, HK2, ALG10, CASP2, FMO3, GTF2A1, PAK1, DLAT, GABRR2, SLC7A11, ICAM2, CCL2, C4BPB, SKI, RASGRP3, FGFR1, PAOX, GTF3C2, CDC27, GTF2E2, BMP1, MAPK3, ACSM4, UCP1, UGT2B11, EMD, POLR3B, PCK1, RPS16, NECTIN2, XYLT2, ADRA2B, ASB11, POLR2J, CTNNB1, PLCG2, XPO1, PRKCG, GRK2, GNS, NFKBIA, POLR2K, AK2, MDC1, VKORC1, MT-ND3, AKT3, E2F3, HTR1D, SLC17A7, POLE2, KNL1, GJD2, YES1, MAP2K1, PSMB9, ELOC, DFFA, GALE, CALM2, NUMB, RPA2, HRAS, GNG2, PIKFYVE, AP1G1, PSMC4, ARHGEF12, TSC2, SLC7A9, ADCY4, SLC35D1, HLA-DRA, PGF, PHLPP1, CLASP1, PRKAR1A, ADH4, SERPINE1, ACACB, ERBB3, LARS1, FGF23, E2F1, MAPK13, USP11, P4HB, ADORA2B, DCN, GGPS1, AQP1, POLE, RPS6KA1, PSMA7, DOCK9, HGF, PSMB6, STAT5B, SUV39H1, IFITM3, NR5A2, NFKB1, ERBB2, POLR2B, CACNB3, EVL, RPL3, GFRA2, NUP85, CD3G, CR1, YWHAH, CX3CR1, PRKX, UGT1A4, GOT1, GSK3A, CSF2, NEU2, PSMB2, GSTM2, ADIPOR1, SRGAP2, EXOSC2, UMPS, H2AC20, EDEM3, COL10A1, COL5A2, CUL2, CXCL10, TPM2, FGF3, PPP2R5D, SLIT1, HSD17B6, CHRNA5, RB1, HSPG2, CSNK1G2, OR4K17, MAPKAPK2, CDA, POLR2C, NGFR, POMC, ACTR2, HEY2, IFNA7, SLC16A8, YWHAB, SPN, NKX6-1, DDB1, PSMA5, ECI1, PDK3, AP2S1, ADCY9, SLC22A2, NRTN, EZR, CTSL, PF4V1, B3GALT2, PLA2G12B, DAPK2, CTF1, CYP2C9, POLR2I, PMAIP1, NPC1, KPNA1, GTF2F2, HOXA7, PLCB3, SNCAIP, POLR2D, FABP1, COL9A2, CXCL8, TAB1, ASB7, RPS6KB1, MTOR, SLCO2A1, PYGM, SUCLG1, TAS2R16, CETN2, NOTCH2, ORAI1, MYH14, TACR2, FCGR3A, POLA2, SMN1, CSPG5, WNT10A, NT5E, CALM3, GBP6, LRRC41, PDGFRB, FGF2, CTNNA1, KIFC3, IL1B, TIMM8B, SKP1, MCM7, CYP2A13, IKBKE, TCF3, FAAP100, CASP1, GLRA2, GNB4, RHOA, CREB3L2, AKT1, UBA52, H2AX, RALGDS, PIK3CB, BCL2, TRAM1, ZCCHC7, THY1, MAN1A2, GPLD1, ARSK, RFC3, CALML5, PSMB5, ME2, PLCD3, HLA-DMB, NME2, RPS9, APBB1IP, FLT4, GNB2, MDM2, ALDH7A1, PPP2R5A, SOCS3, MANEA, ATP6V1F, SLC39A2, ABCB11, CHRNE, KCNJ14, ATP4A, PNPO, ABCC5, RRAS, PSMC1, ADRA1A, CERS2, IFNB1, HES1, CD207, IRF3, RPA1, PIK3CA, KIF23, TGS1, NUP93, DUT, CTSZ, DGKD, CCT2, LTF, NUP214, NLRC5, ECHS1, MT-CO2, PLCG1, PTK2, PIK3CD, MAP3K1, CTBP2, RFC2, RPS3A, SHC1, PRF1, GNB1, STAT6, KCNB1, NNMT, RELN, B4GALT4, GNG4, GNAO1, TLN1, AMPD1, CSTF3, PRKACA, KCND3, PRG2, NFKBIE, CCL14, DNAJB11, PEX19, CD247, POLR2H, POLR2L, PRKCA, RBL1, EEF1E1, PLA2G2A, MSH5, IRAK1, CDC23, PSMC2, PGM1, PPP2R1A, EXTL1, PIP4K2B, CTH, B4GALT6, PLA2G4A, IKBKB, PRKG2, NIT2, NHERF2, EIF4B, TUBA1A, HRG, PIK3R2, GXYLT2, APOB, LEFTY1, FGFR4, CPSF2, SRSF5, RAC1, DEGS1, U2AF2, NOS2, JUN, PCNA, ARPC3, GLYCTK, PLPP2, SLC24A4, SYCP3, GUCY1A2, NEFM, ACTA2, NUP188, KIR2DS5, CYP2F1, B3GNT8, BAD, HK1, H3-3B, CD3D, CSK, GTF2H1, CCR9, PLA2G2E, TPM4, DCPS, PSMB3, IFIH1, ZIM3, PSMD2, MAPRE1, OR4K14, SLC5A9, ATP6V0D1, PSMB8, ERBIN, SYK, TBL1X, PPARA, DEFB129, SRD5A1, PRSS1, OPTC, DEFB119, PIWIL4, GRIN2C, HS3ST5, PLA2G12A, PRSS2, BRAF, IL5, TOP3A, DEFB128, IFNA5, PLPP1, MGST3, HLA-A, LDHAL6B, CHRM2, GSTA1, MAPK9, ITGA7, GNGT2, RFC4, HGS, CSTF1, B4GALT2, PSMB7, PFN1, SNAPC3, GATA4, CAMK2A, SLC2A3, GPAM, KLHL9, GNG8, ARHGEF7, HLA-G, CENPC, MT-ATP8, WASF3, GMPPA, GUSB, MAPK1, PIK3CG, ITGA11, CLDN8, COL4A2, CCR5, AQP8, IARS2, LAMP3, IGF2R, HNRNPA3, SOS2, CDC6, THOC1, CASC3, FEN1, SLC44A1, SAA1, TLR4, H2AC6, TRADD, CGA, APP, MAP2K2, XRN1, CCNH, MAPK14, GNGT1, BMPR1A, IFNGR1, SMC1B, CCR2, BET1L, ADCY3, PELI2, HS6ST1, MNAT1, MAT2B, CD79A, POLA1, ATR, NTRK1

Column: mmc8.xlsx-Data_S7_Curated_geneset_list-Unnamed_26
Genes (496): POLR2C, ELOB, UQCRQ, GAB1, PDK4, KCNQ1, BLNK, SNAPC4, E2F3, HLA-DQA1, HS2ST1, F11R, RHOQ, H3C15, GCG, TK2, GTF2A2, CTBP2, ASB8, CLTCL1, CTSA, MAP4K4, PSMB1, CGA, HMGCS2, RFC4, PSMB6, MGAT4B, RAD54B, PSMC5, UGT1A10, HK1, PSEN2, CHIT1, PSMB9, YIPF6, RHOB, C1QA, H2AZ1, SERP1, DCP2, DEFB121, FGF4, CCR7, RPSA, ENO1, SLCO1A2, SDC3, NOTCH3, WNT9A, IL1B, ASH1L, GNAI1, ADCY3, NBN, MUC21, TCF12, AMPD2, CD247, PPOX, UGT2A3, RAPGEF3, CYP8B1, PLA2G10, NUP214, PSMC3, RPA2, H2AC8, SOS1, PRKACB, CUBN, DGKI, IRAK2, COX7B, MAP2K1, CD19, MAP2K6, NRAS, B3GNT7, PNLIP, FGF3, SRD5A2, GJA9, CDC25A, INPP5K, SRSF6, FOS, SLC7A5, TGFB2, HEXA, GMPR2, GNB3, CLTA, GSTA2, SLC44A4, IFNGR2, LDHA, GNA14, STEAP3, SPHK1, CHRNA7, HDAC9, UBR5, COL4A3, HDAC1, POLR2D, PIGC, FLT1, COL11A1, ZNF354B, MT-ND4, TKTL1, STX18, GTF2H1, SNAP25, TP53, PIK3R5, ARSJ, CYP2B6, LPL, CDH24, ALDH3B2, KPNB1, POLD3, IL10, PTPA, NEUROG3, NCOR2, CNOT7, ITGA3, SLC17A6, CDC20, VARS1, SLC17A8, AAAS, ZFPM2, DEFB130A, DGKA, RPS10, MLYCD, COL6A1, LY96, MEF2A, CASP6, ROCK1, IFNA8, CDC16, RPL3L, ATP1A3, RBL1, RPS6KA2, MEF2C, GLRB, SLC35E3, DNAJC8, CSNK1E, KCNC2, ALDOA, POLR2J, ACSL1, SLC2A4, ROCK2, ATP4B, PPARD, TSC1, POLR2I, CD3E, ST6GALNAC2, PAK6, TICAM2, PYCR1, LONP2, GALT, NUP62, DIS3, MAPKAP1, PELI1, PSMB3, PTGS1, POLR3H, APP, RXRG, MTMR4, SRSF4, CLDN19, PSMB10, PRSS2, GAA, PPP1R1B, HYAL1, ITPR2, PYGL, ATP6V1G1, SP1, KRAS, FCGR2A, UGT2B17, MDM2, IFNA6, CADM1, SLIT3, GNAQ, RBBP4, DFFB, COX5B, RAP1A, RBPJ, GRB2, MAPKAPK3, MT-CYB, RPL27, B3GALT1, HTR1E, FOXO1, KPNA3, FKBP14, CSTF2, POLR2L, GABBR2, POLR3C, AGT, BID, RBX1, VAV2, AK4, TERF2IP, PSMB8, SLC43A2, SKP2, PSMC2, RICTOR, POLR2A, HRAS, GNG8, DECR1, POLE2, EIF4E, GNB2, CTSV, GSTM5, SLC2A8, DOCK2, ATP6V0A4, RAPGEF2, B4GALT5, C8G, SYNJ1, FGF18, PPP2R1B, SMN2, ACTR3, NFKB1, MAPK13, PER1, PAK1, NME3, PPP3CB, PIK3R1, PODN, MAP3K7, PSMC4, GSK3A, C5, EGR1, PRNP, HLA-G, MAPK10, ITGA11, PLPP2, OGDHL, EXTL2, ABHD5, RFC5, RAB11B, NRG1, ALG2, TUBB2A, SLC27A5, F12, PLCB2, DFFA, RPS4X, ICAM3, RPL10A, SGPP1, OR4L1, PFN2, TRAF2, NUMB, RNF135, NUP133, CBL, MAPK1, MAT2A, STK11, SKIL, DUT, LYZ, PDE10A, BRAF, PSMD3, COL9A3, CDC42, IKBKB, NFKB2, RARS2, AKT1, MYLK, ATP6V1F, PDE5A, AKT2, ABCC3, MAPT, ELOVL5, PSMA6, CRH, DAD1, POLR2K, ATG7, PLRG1, SMUG1, PIKFYVE, CCL15, GINS2, B4GALT3, CAMK2B, MAP2K2, CHST13, CITED2, DLD, PDX1, MCM7, NODAL, PLD3, RPA3, ERBB3, UPRT, PSMB4, PTK2, CLDN6, PTGS2, GNG2, AP2M1, PIK3R3, BSG, MTOR, SKA1, IL2, GFER, TUBB1, MPI, APAF1, PIDD1, VAV1, NFKBIA, SH3D19, POFUT1, DSC2, PKLR, HSP90AA1, PLA2G2A, AKT3, SEC11A, STAT5B, NADSYN1, FGFR2, ST8SIA2, DLK1, ACVR1, NFATC2, HSPG2, ACOX2, AKAP10, GNG5, IRF7, GRK2, BCAR1, TAS2R4, GNG12, ACTG1, CRKL, AXIN1, PLPP3, PRCP, SMAD3, AQP1, CALM1, ANGPTL4, PREX1, BHLHE41, IRAK1, SKP1, KCNF1, BIRC2, HSD17B7, NEIL3, NINL, CETN2, ATP5PD, SLC38A3, CCR3, ALG10, NPY5R, TNC, PI4KA, FLT4, DBH, GTF2F1, ABCA12, MAPK14, OR2L8, RNASE3, HRG, FBXO5, SUCLG1, PLA2G12A, CDK4, IL1R1, PRKCZ, KCNJ15, IRAK3, CHMP7, POLR2E, GNGT2, CYP2J2, SMAD4, MAPK3, PDPK1, NUP58, TAF6L, PFKFB1, KIF2A, PFDN1, ARHGEF4, SEC61A2, PSMC1, APPL1, GALNT17, ABCD3, CHRNG, ARHGEF12, CCNC, RIGI, PIGL, KCNJ2, RAC1, POLR1C, MYC, AQP2, KHSRP, PIK3R6, CCL3L3, CD81, TBL1X, AXIN2, CFL1, POLE, CTNND1, ITGA5, GOT1, PSMA7, POLR3GL, CLDN20, ALDH9A1, CASP3, FTCD, EXOSC4, ITGB3BP, CASP2, CD4, SARDH, FAAP24, VIM, CNTN6, TLN1, ADH5, NCSTN, PTH2, ARF1, GRIA2, GPC4, HLA-DMA, PSMB7, MAPK8, ALG6, GSTA3, PRKCD, VPS37D, CALM3, UGT2B15, IQGAP1, ASB5, PIK3CA, RFC3, H2AC4, BCL2

Column: mmc8.xlsx-Data_S7_Curated_geneset_list-Unnamed_27
Genes (480): POLR2E, EIF4A1, POM121, ORC1, BRAF, PSMC4, ST8SIA6, INSR, H2AC7, CD79B, GRB2, CYP2C19, PSMB8, SLC40A1, RIT2, CAMK1, PSMC6, ASS1, PEX11G, PSMB1, PSMC5, ALG11, B2M, GNG7, NUP35, XAB2, ELOA, PFKP, PSMC2, PAX6, WIPI1, WRAP53, NUP62, GTF2F2, PYGL, FASLG, GOSR1, ST8SIA1, KPNA4, NUP107, RBL2, ABCG1, PTN, PAK2, IKBKE, ITGB2, RPA3, MAP2K2, FGFR1, AMPD3, COL5A1, MMP25, PDPK1, KRAS, PSMB5, POLR3F, MED19, SMPD3, GNAQ, ICAM4, SOS1, IPO5, PPARGC1A, NR4A1, SATB1, PANK4, PITPNB, FYN, CTSL, PSMB7, PRKAG2, DEFB123, PRKCE, TUBB6, PSMC3, COQ2, GALNTL6, ALDH4A1, TDG, CHSY3, NLRC4, COL4A4, AMDHD2, POMC, IL6, SLC35A2, PLA2G5, CCKAR, PRKCQ, MAP3K1, SRSF7, GRK2, CPT1B, ATM, CHRM3, CNOT2, FGF5, TICAM1, DGKA, VARS2, ATR, NME8, RPS11, CLDN2, MFGE8, PIK3CA, ZFYVE9, SMAD4, TRAF6, CBLB, EXOC3, CHMP4C, PSPN, TLE1, PIK3R2, FGF20, H2AC18, PDE10A, RFC4, ADH5, CCNT1, SSB, ARHGEF3, MDH2, GSTA1, ATP6V0A4, RPA1, PFKFB2, GSTA3, LPCAT3, IL4, CH25H, POLR2F, COP1, GTF2B, CAMK2D, KCNJ16, POLR2L, GPAT2, VASP, UGT2B11, POLA1, SLC14A2, FOXO3, ARRB2, FEN1, PRKCA, TPM1, ARNT, AKT2, MED15, IL24, POGLUT1, SLC38A1, NAGS, CHST2, ACAN, MAP3K7, SDC3, MS4A1, MT-ND1, IL1A, ADCY2, SEC61G, PFKFB1, CASP3, NFKB1, KMO, AGT, COL11A2, IBSP, EIF2S1, XRCC6, ALDH3A2, GAB1, GPC5, HDAC4, SLC1A1, POLR1C, SETD1B, NDST1, SLC27A4, GNG3, AGTR1, RBBP7, C6, SLC11A1, AKT3, NCR1, UGT1A8, POLR2D, PIK3CB, NDUFA2, SMAD3, AMN, ATP1A1, POLR2J, MEF2C, EIF4G1, PPARA, TCAP, GIT2, PROC, NFKBIE, LDHAL6A, PI4KB, IFNA7, IMPA1, AQP2, CD4, RPS4Y1, ORC6, STT3B, SCNN1G, RPS6KA6, PC, CACNA1C, ARHGEF11, CRHR2, PPP2R5D, PSMC1, LAMC1, FLNC, CASP7, DGKB, TARBP2, CCL27, ALDOC, RPS17, PLA2G4B, PIK3R3, SLC35A1, CNOT4, H2BC13, ADCY8, MDM2, PIK3R5, B4GALT2, COL6A2, BIRC2, HEXB, ARHGEF9, DPM1, RPL26L1, POLR2K, TYMS, AAAS, GNAI2, GNPAT, GAS2, CALM2, ADCY9, SNRPB, NME2, HTR1F, RAC1, ALDH1B1, TCF7, CTNNA1, PPP2R3A, MAPK14, IFNA10, CCDC12, GSK3A, PARS2, AQP3, POLD3, MAPK3, LDHA, MTR, RHOA, CAMK2B, POLA2, SMAD1, RPL4, PPARG, DCTN2, TSC1, POLE2, ARHGAP45, KCNJ3, AMDHD1, CTNNBIP1, UBE3A, COX8C, PSMB9, BLOC1S3, RFC5, RAC3, PSMD8, AKT1, FCGR2B, CASP4, CR2, PRKAR2A, CDC27, PIGB, HSPA5, GCGR, BORCS8, ELOVL1, IKBKB, CASP5, PTPN1, COL10A1, SRC, HK3, RB1, PARD6A, MT-CO1, ARIH2, ATP11C, AP2S1, NCBP2, OR4D2, GSTM1, SLC1A2, ULK2, TUBB, PFAS, SRSF5, BAD, DFFB, ZMYM2, ITPR3, PSMB10, NECTIN4, ABCG4, CCL28, MT-ND4L, PECAM1, SEH1L, PLCB3, TAX1BP1, CLTCL1, NEU4, MAPKAPK2, ALDH9A1, SPHK1, MAPK1, GNG12, NOD2, CYP11A1, STX4, MPI, POLR3C, CYP3A4, KCNS3, SLC27A2, RFC1, HMGN1, CAV1, IL1RAP, KAT2A, GRIN2D, VPS45, FGFR4, S100B, CXCL9, PFDN2, PRKACG, GNAS, CCR4, ASB9, SLC24A2, FGF17, SUCLA2, RPS6KA3, SLC44A3, VPS37D, STAR, EHHADH, CTSO, MCOLN1, CSTF3, ITGA3, PIP5K1A, MAP2K1, POLD1, MAP2K7, UGT1A1, KIR3DL1, RPS27A, GNB3, ERCC2, PAG1, PLA2G2C, DSG2, PLA2G4A, LAMC2, PAK1, DOHH, HLA-DPA1, SLC7A5, ZNF641, AP2A1, CLDN15, CENPP, CTBP1, TBL1XR1, PRKX, FGF4, STX1A, SP1, PSMA7, PRSS1, BMP8A, HLA-G, GTF2H2, RPSA, CCL14, NOTCH4, H2BC5, ASB6, FCGR3A, TERT, RPS6KA1, SH3KBP1, EXT1, NUDC, F13A1, IRF1, GALNT1, TPM3, CD8B, MTX2, ARPC2, ARHGEF1, VWF, FTH1, KCNG1, TPR, CBX5, HERPUD1, PPP3CA, CYP2A13, PDP1, ATP8A2, LY96, RHOC, DDOST, ERBB4, TGFB1, RAPGEF1, ADCY3, GPNMB, PLCD4, MTOR, PPP2R3B, ERCC1, EXTL3, CLTC, ARF1, MTMR1, PODNL1, TGFA, PSMB4, SAR1B, GNB4, MYC, ACTA1, DEFB132, HSPA8, AMT, KPNA1, NEURL1, JAG2, RFXANK, NFKBIA, RPS6KA4, ROBO3, PLTP, KCNK18, FBXW11, BUB3, HRAS, B4GALT4, HGSNAT, UGT2A3, JUN
